Paper: PMC1386711
Source: Rummagene, which extracts columns of genes from supplementary tables. Genes are given as human symbols even where the study used another organism, and not in the table's order.

Column: 1471-2105-7-41-S2.xls-Reelin-SYMBOL
Caption: provided in Figure 3, showing a threshold cutoff of 11 gene clusters (see also **Additional file 2**)  Additional File 2Clustering results. This file contains two spreadsheets with the results of the clustering performed on the semantic profiles (also included after z-score normalization) obtained for the SGD8 and Reelin datasets  Click here for file
Genes (50): A2M ABL1 APBA1 APBB1 APLP1 APLP2 APOE APP ATOH1 BRCA1 BRCA2 CDK5 CDK5R1 CDK5R2 DAB1 DLL1 DNMT1 EGFR ERBB2 ETS1 FOS FYN GLI1 GLI2 GLI3 JAG1 KIT LRP1 LRP8 MAPT MYC NOTCH1 NRAS PAX2 PAX3 PSEN1 PSEN2 PTCH1 RELN ROBO1 SHC1 SHH SMO SRC TGFB1 TP53 VLDLR WNT1 WNT2 WNT3
